Paper: PMC7695459
Source: Rummagene, which extracts columns of genes from supplementary tables. Genes are given as human symbols even where the study used another organism, and not in the table's order.

Column: elife-58178-supp5.xlsx-DE_Gene_Annotations-Unnamed_1; elife-58178-supp5.xlsx-SFARI_Gene_Scores-16p11_2_DE_Genes
Caption: See also **Supplementary files 5**  Differentially expressed genes in 16p11.2 deletion clones relative to control clones.Annotated differentially expressed gene list generated by DESeq2. Genes are ranked by adjusted p-value
Genes (69): TAS2R31, PDXDC1, IL21R, KLHL4, CALML6, COL11A2, TEKT4, TLCD3B, SELE, KCTD13, HIRIP3, PAX3, DCAF5, INO80E, NQO2, C1QL3, LHFPL3, MYOM2, GNRH1, DDX60L, SEZ6L2, EXT1, RAF1, PRRT2, TSPEAR, CCDC152, EDN3, TUBGCP4, NUBP1, GABRE, PMEL, TNFRSF17, FLG, WDR49, MUC4, RABGEF1, CNTNAP2, SEMA4G, DOC2A, RFPL3, PIWIL3, FBP2, USP17L7, LPAR3, VCX, GSC, ALDOA, OAS3, FMO1, BIN2, IL5RA, SMOC1, FIMP1, TAOK2, MAZ, KIF4B, TNP1, PLVAP, WDR87, DXO, GOLGA6L10, MAPK3, FBXL13, LTB4R2, OTP, AGMO, FEM1B, PAGR1, KIF22
